Paper: PMC12381130
Source: Rummagene, which extracts columns of genes from supplementary tables. Genes are given as human symbols even where the study used another organism, and not in the table's order.

Column: 41598_2025_Article_16854.nxml-Table_2-EPC
Genes (10): DDC DRD2 ENO2 GCH1 PSMC5 PSMD2 SLC18A2 SNCA TH TXN

Column: 41598_2025_Article_16854.nxml-Table_2-DMNC
Genes (10): CCNA2 CCT2 COPS6 DDC DRD2 GCH1 RAN SLC18A2 SLC6A3 SNCA

Column: 41598_2025_Article_16854.nxml-Table_2-degree
Genes (10): CCNA2 DRD2 ENO2 HMOX1 PSMC5 PSMD2 RBX1 SNCA TH TXN

Column: 41598_2025_Article_16854.nxml-Table_2-RC
Genes (10): DRD2 ENO2 HMOX1 PSMC5 PSMD2 RBX1 SLC18A2 SNCA TH TXN

Column: 41598_2025_Article_16854.nxml-Table_2-SC
Genes (10): CCNA2 DRD2 HMOX1 PSMC5 PSMD2 RELA SNCA TH TXN YWHAZ
